Paper: PMC5985066
Source: Rummagene, which extracts columns of genes from supplementary tables. Genes are given as human symbols even where the study used another organism, and not in the table's order.

Column: 8231547.f2.docx-0-Gene
Caption: Details and results of the preliminary association study  Click here for additional data file
Genes (12): ALMS1, CCN2, CHD8, CYFIP2, EIF2AK3, FGD6, HPSE, NOS2, PCDHA3, PCLO, SH3BGR, TNC
